Paper: PMC5989267
Source: Rummagene, which extracts columns of genes from supplementary tables. Genes are given as human symbols even where the study used another organism, and not in the table's order.

Column: 41598_2018_Article_26826.nxml--Antibody
Caption: brain sections of 40 μm that included the NAc were cleaned 3 times for **1**  Primary antibodies used in this studyCBCB1RCTIP2FAAHGFAPNAPE-PLDPVTH
Genes (6): TH CNR1 BCL11B NAPEPLD GFAP FAAH
